Gene lists read by software from the paper's tables and supplementary files (Rummagene). Names were converted to human gene symbols, whatever the organism studied; row order is not kept.

Genes (5): IRAK3 CEBPE SOD2 PRR4 HDC
Column: fpubh-13-1693575.nxml-Table_3-Factors; fpubh-13-1693575.nxml-Table_4-Factors; fpubh-13-1693575.nxml-Table_5-Factors

Paper: PMC12833453
